Paper: PMC3084173
Gene lists read by software from the paper's tables and supplementary files (Rummagene). Names were converted to human gene symbols, whatever the organism studied; row order is not kept.

Column: NIHMS34702-supplement-4.xls-Sheet1-Unnamed_1
Genes (30): ABCA7, APOC4, APOE, ARID5B, BCAM, BCL3, BIN1, C4BPA, CD2AP, CD33, CDK1, CEACAM16, CLPTM1, CLU, CNTN5, CR1, CR2, CUX2, EPHA1, EXOC3L2, IQCK, KNOP1, MS4A4A, MS4A4E, MS4A6A, NECTIN2, PICALM, PPP1R37, PVR, TOMM40
